Gene lists read by software from the paper's tables and supplementary files (Rummagene). Names were converted to human gene symbols, whatever the organism studied; row order is not kept.

Genes (394): CDS1, LIPA, PLAAT1, C1QL1, CHML, MATN2, IFIT3, LOX, KHDRBS3, HADH, PGCKA1, EP400, PMEPA1, CCN2, KLF7, CA12, PAPOLA, CCNE1, DUSP1, LGMN, SQSTM1, GAD1, NPY1R, SPAG4, FANCI, UIMC1, PNPO, AKAP1, KLRC3, S100A4, PDK2, TNFSF15, ST3GAL6, AGPAT4, NPAS2, PTK6, EFEMP1, RAD51C, PDE4B, INHBA, CD24, SMAD6, KAT7, SMARCA1, SEC14L2, CEBPD, THSD4, COQ5, MECOM, KLRC2, THAP11, STXBP6, GUCY1B1, TOX2, ITGA3, HTR2C, ADAMTS1, CD96, RBBP4, PAEP, ITGA6, SLC67A1, PLD3, FAXC, ERBB3, FUT8, TPK1, GRWD1, SLC16A1, SLC38A10, SLCO1B3, INSL4, POLR1C, PLAT, MAST4, SCG5, ANKLE2, ALDH6A1, L3MBTL1, PSME3IP1, CCDC69, ITGB4, GSN, FAM20C, PLLP, PXN, BCKDHB, ZCCHC8, SMIM14, NR3C2, HDAC5, LAGE3, RBL2, DYSF, C1orf174, SYT1, CAPN6, HHLA2, ARRB1, IL11, LAMB3, OSMR, HSD17B8, PRKCA, CASP1, METTL13, DNAJC12, RUNX2, MDC1, DDX41, ADAM15, CLU, PRSS2, CXCL1, MALL, IGFBP4, H2AC6, LIF, PCM1, CALB2, IL1B, DENND3, WNT7A, SAT1, KLHL20, LAMC2, PIR, CILK1, KAT6A, TACO1, LMCD1, CDH2, LSS, PAQR8, PTK7, MYO18A, HNRNPUL1, TGFB2, ZNF395, LDB2, CLDN4, HBE1, DYNLT2B, LRRC47, VPS4A, WIPF1, IL6, LRRC23, LSM2, S100P, ZNF226, KRT81, AGR2, NCOR1, AKR1C3, SPDEF, TNC, TUBG2, SERPINE1, PTN, SQLE, F11R, FICD, JUP, SOX4, PAAF1, NEDD9, BST2, NKX2-5, NOP16, NET1, METTL25B, LMNA, ZMYND12, AK4, SLC16A5, CUL7, TIGAR, QPCT, SDHAF1, TRERF1, CHST11, SNAI1, GMFG, ID4, MMP10, FUCA1, RGCC, RGS4, TCF7L2, RADX, ABL1, RABEP1, ANKRD6, ZBTB33, BDNF, ERBB2, TFPI2, PPME1, ABCD1, DNAJB4, SOCS2, CDC42EP3, SELENOP, NUDCD3, TGFBI, GCN1, TERF2IP, CCL26, TMEM8B, RFC5, KPNB1, EFHD1, GAA, C8orf33, ZNF23, H3-3B, SLC33A1, MYO6, HMGN5, ENPP1, TSR1, DDX19A, STX2, TGFB1, XPO7, GEMIN4, HMGA2, SBNO1, COIL, COL6A2, FGF13, S100A2, QSER1, IL7R, VWA8, ATMIN, FN1, FGF5, PRUNE1, VSNL1, LZTFL1, ZG16B, CCDC25, FIRRM, SHROOM2, KLF3, TFF1, SENP3, TCIM, IGFBP7, LEF1, RCAN2, PI3, H1-10, CLDN7, SATB1, ANAPC5, ZFP36L1, VPS37B, HCFC1R1, TNS1, EPB41, COQ9, CRABP2, PELI2, TCF4, AREG, NRG1, UTP25, GBP2, ADGRF1, LRRC8B, SHANK2, IFIT2, SYNJ2, ADPRM, TNK1, TMT1A, MPP1, SELENBP1, MMP3, SSBP2, PKIA, SULT1C2, MPZL2, NADK, PC, CYP1B1, ITGA10, SPTLC3, NRP1, MKRN1, KCNN4, CPT1C, CDC5L, LARP6, EMP1, ADGRE1, TMEM101, FHL1, ICAM2, IL32, CRADD, MCMBP, DVL1, TENT5A, PLAU, HMGA1, CDK11A, EEF1E1, MFHAS1, PANK4, PSMC3IP, PSMB9, ZNF26, ADGRG1, G0S2, MPP4, CYFIP2, PRR16, ECH1, LIMCH1, VAMP4, SPINT2, AMFR, NDUFAF4, FBXO2, GATA6, PIGC, PHIP, SDF4, PCCA, CTSB, RABIF, TRPV2, CCL2, ITM2A, INHBE, LARP4B, FHOD1, KRCC1, CDH11, NPC1, MYO10, PDSS2, TMEM132A, EGFR, PXDC1, WDHD1, ECPAS, RPS6, HBG2, MXRA8, SOX9, OGFOD3, OAS1, NES, SH3TC2, APOLD1, CUX1, CSTA, SECTM1, ATP8A1, TSC22D1, RARG, FOXG1, GSAP, PAPPA2, DST, NR2F1, EML2, CCNG2, ALDH3A2, LNX1, HTRA3, CYP2R1, MTUS1, STC1, TSPAN13, NSUN7, RRAGD, BHLHE40, IGF2R, TMEM158, ADGRG6, PDE10A, ACSF2, AQP3, CFB, SENP6, AP1G1, FAM174B, GEMIN2
Column: srep15184-s1.xls-geneSets_HAN_SATB1_TARGETS-HAN_SATB1_TARGETS_UP
Caption: Supplementary dataset 1

Genes (435): EFEMP1, UCP2, G3BP1, DCTN5, KIAA0930, SLC2A6, EIF2AK3, RGPD5, CD164, INHBE, RAB8B, SLC17A9, WDR77, RARG, UTP20, CASP7, SERPINB8, TFF1, LATS1, NR2F1, CHST15, SFN, HMGCR, PLPP3, SYNGR1, BMP3, CSTA, BCAS4, ZNF202, STX3, MICALL1, CSF2RA, CDH1, WASF3, PI3, CRYBB2, CPD, HDAC4, PDE8A, PIR, ZCCHC24, FLT1, PTGS2, ST13, RND3, SQLE, PAEP, LRRC42, CTNNB1, IL11, CELSR1, ADGRE1, F2RL2, MGST1, ATM, PRMT6, PTPRE, NAGA, ASPH, EVI2B, ALG13, TNFRSF21, PMM1, CNOT10, PGCKA1, NACC2, PLAC1, CALD1, TMEM45B, RBKS, TIGAR, FKBP1A, PHTF1, INHBA, DENND5B, ARNT2, TMEM132A, MMP1, NEO1, PRKAG2, C10orf88, SHFL, TMSB15B, FYN, ZNF35, DDX10, DENND4A, PELI2, IL18R1, IFNAR1, ADGRG6, DHCR24, ATP13A2, SLC30A1, CDH4, CRY1, BNIP3, DNAJC6, ZDHHC3, CENATAC, M6PR, SC5D, DNAJB12, PLAT, TCF7L2, CXCL8, WDR83OS, ALDOC, OGG1, IL1B, PTPRF, CYP26B1, RETREG1, HYI, FST, ATG7, CXADR, BRMS1, PLXNB2, ANOS1, PYROXD1, PDXK, ARL8B, LSS, LIPA, HMGCS1, SPTBN1, CD24, NDRG1, COL6A2, PMP22, YIPF6, DESI1, OSMR, B3GALNT1, NCOA3, UAP1L1, BCHE, RPL23, RRP15, TNS1, RASGRF1, MEGF9, PACSIN2, RC3H2, TPCN1, NINJ2, NPC1, KLF7, ZNF804A, SLCO1B3, SLC2A3, TOR1B, PCDH9, MAT2A, MBP, ATP11B, TPM1, EDRF1, IL32, PPME1, LGALS8, CERK, MATN2, STXBP6, NOL3, BRD1, SULT1C2, TOX, DENND1A, CRELD2, PLOD2, MSMO1, HLA-DOA, CSPG5, MAPK11, SQSTM1, SERPINH1, LPAR1, TCEA2, TPCN2, PDCD4, SLC33A1, CEMIP, TAF1B, ARFGAP3, RANGAP1, GTSE1, CCNG2, AUP1, RIMS2, LAMB2, SHANK2, CDH16, SGPL1, PSMB7, COL4A5, STC1, NUDT13, RNF41, TGFBI, NUP50, MKNK2, MYO1D, HNRNPA1, CASP4, ACAA1, CLDN10, SLC7A11, TGFB2, EIF3A, PRSS2, GOLGA2, DDIT4, XBP1, LTBP1, EPM2AIP1, MX2, FHL1, SDC2, DNAJB4, EPAS1, GGCX, ARMC8, ULBP2, TNFSF15, SBF1, FZD4, ALG12, RRP7A, CITED2, SLC16A1, JAK3, REEP3, HSPA2, CDH19, KAT6B, WASHC4, SAMM50, BASP1, LIMCH1, GRAP2, CD40, CLDN1, TMEM45A, MYL9, ENG, BST2, IGFBP5, RBCK1, PPP6R2, IL6, NDUFV2, NELL2, RBM19, TTPAL, ZAP70, NCAPH2, SAP30L, NR3C1, GNAI1, FAM149B1, KRT81, CXCL1, APOC1, EPB41L3, TMEM158, TCF20, LAMB1, VLDLR, SYNGR3, IFIT2, RABL2B, EPB41L1, ATP13A3, IGF2R, IL18, QKI, ADSL, OSTM1, CAMSAP2, ACO2, PCSK5, HRH1, PPP2R2D, MCAT, ZNF430, ISG20, NDUFA6, CCL2, LIF, TTC38, SETX, GABRA2, BHLHE40, PDE10A, ADARB1, DNAJB9, MCMBP, RBX1, TMEM218, FSTL1, GRAMD2B, POLDIP3, TRMT61A, PXDN, ECHDC1, ASL, CHRDL1, SRGN, CA12, IL7R, SLPI, ATXN10, TSC1, INSL4, MITF, BDNF, ANTXR1, APOL2, NEDD4, SAMHD1, MX1, ZRANB2, PIK3CD, OAS3, SHOC2, SORL1, L3MBTL1, MAGEB2, MMP10, CEMIP2, KISS1, PUS7, LDOC1, SLC1A1, MCAM, MLLT11, HOXB7, FADS3, CDH3, STXBP1, GRK5, CD82, AP1M2, EEF1A2, CD34, CDS2, SEC14L2, ACAT2, APOL3, CYP51A1, GPR21, IFIT3, CCPG1, TSPO, RHOB, TBL1X, GPNMB, DDAH1, WNT5A, RPS6KA2, HYAL3, GPR35, RAB11FIP1, PDGFRL, FBXO10, OAS1, AHI1, GALNT1, MAPK8IP2, FNDC3B, PAPSS2, GSTM3, N4BP2L2, BCAP29, SPAG4, VPS13C, NKTR, SFXN3, RABAC1, CDH6, CALU, ADM, DNAJB6, AIFM2, MAFF, SHTN1, TP53I3, CASP1, INSIG2, RAB22A, PDE4B, TFAP2C, ATRN, GGT1, S100P, SCO2, TOB2, MFN1, TUBA4A, LAMA5, PTK6, SH3GLB2, GLRX, NME1, P4HA1, NEDD9, KLF5, ZNF600, QPCT, TAP1, LZTFL1, SLC25A17, HTR2C, CHST3, ANKRD1, ST3GAL6, IL13RA2, TXNRD2, F3, NNMT, ENO2, TST, ITPR1, TCIM, MPZL2, FICD, PDE4D, TOR1A, AK4, CTSZ, RAB11FIP2, DUSP1, MCOLN3
Column: srep15184-s1.xls-geneSets_HAN_SATB1_TARGETS-HAN_SATB1_TARGETS_DN
Caption: Supplementary dataset 1

Genes (310): LOX, FUCA1, KAT7, FIRRM, CCL26, MECOM, ADAM15, FAXC, CDK11A, MDC1, PDK2, SENP6, ERBB2, VPS4A, PXN, IGFBP4, EGFR, CUX1, C1QL1, G0S2, SOCS2, CAPN6, PLAU, LRRC8B, PXDC1, RABEP1, XPO7, PAPOLA, ANAPC5, NPY1R, APOLD1, PCCA, PNPO, TACO1, MPP4, GEMIN4, RGCC, SENP3, ATP8A1, WIPF1, PLD3, SPDEF, TNK1, PLAAT1, CCDC69, NKX2-5, HTRA3, HSD17B8, PIGC, SMARCA1, ITGA3, CYP2R1, METTL13, NRG1, MYO10, ECH1, HDAC5, CDH2, HMGN5, PDSS2, CCDC25, AP1G1, FUT8, GRWD1, WDHD1, LAMB3, KLHL20, MXRA8, CHML, PC, H2AC6, ANKRD6, PANK4, LRRC23, PRR16, LEF1, DYNLT2B, RABIF, PCM1, SLC38A10, ITM2A, SYNJ2, ATMIN, SLC16A5, LAGE3, S100A2, GUCY1B1, PAAF1, EML2, LDB2, CDH11, NRP1, KLRC2, RGS4, CDC42EP3, FHOD1, NPAS2, SHROOM2, CD96, KLF3, CLU, PSME3IP1, KHDRBS3, DST, TSR1, LNX1, DDX41, COQ5, RBL2, ERBB3, EP400, CHST11, HBG2, METTL25B, SECTM1, CRABP2, TMEM101, ACSF2, ENPP1, ZNF395, MYO6, ITGB4, OGFOD3, ADAMTS1, ADPRM, VAMP4, GSN, TSPAN13, GEMIN2, TFPI2, AGR2, EEF1E1, GCN1, ZCCHC8, MAST4, SATB1, RPS6, SNAI1, CPT1C, HHLA2, PRKCA, FAM20C, NR3C2, AKAP1, LGMN, STX2, PSMC3IP, UIMC1, PTK7, SERPINE1, ZBTB33, AQP3, ZNF23, TPK1, CTSB, CALB2, ZNF226, AGPAT4, NOP16, S100A4, THAP11, PRUNE1, MALL, SLC67A1, AKR1C3, ITGA6, LSM2, SMAD6, COIL, SOX4, GSAP, TGFB1, RUNX2, MKRN1, C1orf174, FGF5, HNRNPUL1, ABL1, GATA6, RADX, TUBG2, CYFIP2, NADK, GAA, EFHD1, IGFBP7, CEBPD, PKIA, CYP1B1, VWA8, LMNA, HADH, ADGRF1, SOX9, TRERF1, SSBP2, SELENOP, DDX19A, POLR1C, SAT1, QSER1, KPNB1, FN1, CILK1, EPB41, FOXG1, ID4, LAMC2, ARRB1, NET1, VPS37B, RBBP4, WNT7A, ICAM2, F11R, SDF4, CCN2, KLRC3, CCNE1, COQ9, TSC22D1, MPP1, C8orf33, FGF13, FAM174B, CLDN7, RAD51C, TNC, ABCD1, H3-3B, NSUN7, SMIM14, NES, CDS1, HMGA1, ZFP36L1, SPINT2, AREG, CDC5L, MMP3, MYO18A, CFB, PTN, SH3TC2, HMGA2, KAT6A, SCG5, PAPPA2, TERF2IP, RCAN2, FBXO2, SYT1, H1-10, GAD1, NUDCD3, SELENBP1, SDHAF1, TRPV2, BCKDHB, ADGRG1, CLDN4, THSD4, LRRC47, LARP6, CRADD, ZG16B, PLLP, PHIP, TOX2, GBP2, TENT5A, KRCC1, TCF4, TMEM8B, NCOR1, LARP4B, MFHAS1, GMFG, ALDH6A1, HCFC1R1, HBE1, CUL7, AMFR, KCNN4, ZNF26, DENND3, FANCI, DNAJC12, ITGA10, VSNL1, ALDH3A2, UTP25, RRAGD, SBNO1, TMT1A, ZMYND12, DVL1, NDUFAF4, JUP, ECPAS, RFC5, PAQR8, ANKLE2, PMEPA1, SPTLC3, PSMB9, LMCD1, EMP1, MTUS1, DYSF
Column: srep15184-s1.xls-uniqGenes_UP_DN_Targets-HAN_SATB1_TARGETS_UP
Caption: Supplementary dataset 1

Genes (351): PHTF1, STXBP1, GALNT1, TMEM45A, MSMO1, NCOA3, TST, TSC1, SAMHD1, FKBP1A, DDX10, MYO1D, TXNRD2, SDC2, LRRC42, ADM, UAP1L1, FNDC3B, MMP1, SETX, N4BP2L2, TRMT61A, PPP6R2, RASGRF1, CDS2, RABAC1, HOXB7, ADSL, TP53I3, CALU, MFN1, WDR83OS, KISS1, FBXO10, NDUFA6, AP1M2, NKTR, MX2, RIMS2, PLOD2, VLDLR, PIK3CD, F3, SHTN1, NEDD4, CRELD2, DDIT4, LAMA5, CRY1, ATXN10, CEMIP, OAS3, CYP26B1, EDRF1, ARL8B, SHOC2, ACAT2, RGPD5, CD34, EVI2B, CSPG5, CDH19, CDH1, KAT6B, TFAP2C, CENATAC, DNAJB6, PRKAG2, NDRG1, RND3, SAP30L, RNF41, NOL3, SAMM50, RAB11FIP2, PCDH9, F2RL2, BASP1, BMP3, ASL, ASPH, ATP13A3, TUBA4A, ATP11B, DNAJC6, DENND4A, CD40, RBX1, EEF1A2, ANKRD1, GRK5, PACSIN2, DENND5B, MICALL1, FSTL1, DNAJB12, VPS13C, ALG13, IGFBP5, KLF5, ZRANB2, RC3H2, ANOS1, DNAJB9, HLA-DOA, ACO2, TMSB15B, SLPI, RAB8B, ISG20, TAF1B, MAGEB2, PXDN, DHCR24, EPB41L1, DDAH1, LPAR1, RBM19, IL18R1, ENO2, MAT2A, BRD1, BRMS1, LDOC1, PMM1, SLC7A11, ADARB1, RRP15, WASHC4, SCO2, XBP1, ALG12, NR3C1, TSPO, STX3, TPCN2, TOB2, RABL2B, SH3GLB2, ST13, TCF20, B3GALNT1, SLC30A1, MGST1, PSMB7, CASP7, MYL9, GRAP2, CYP51A1, G3BP1, MCOLN3, PYROXD1, ZNF430, HRH1, CNOT10, ITPR1, TOR1A, APOC1, C10orf88, SHFL, ZNF202, SERPINH1, RBCK1, FST, NINJ2, M6PR, CALD1, ARFGAP3, HNRNPA1, AIFM2, APOL2, TAP1, ZCCHC24, SLC25A17, PPP2R2D, ATG7, FADS3, MCAT, RAB11FIP1, TMEM218, PCSK5, RBKS, PUS7, CRYBB2, EPB41L3, WASF3, CLDN10, IL13RA2, LATS1, BNIP3, SGPL1, MAPK11, SPTBN1, HMGCS1, POLDIP3, AHI1, REEP3, TCEA2, SORL1, TPM1, NUDT13, ULBP2, CD82, CD164, RHOB, NCAPH2, FYN, QKI, GGCX, P4HA1, NDUFV2, TBL1X, TTPAL, NAGA, HYAL3, TNFRSF21, HSPA2, YIPF6, SERPINB8, MEGF9, FZD4, ATRN, HDAC4, SLC17A9, PTGS2, TOR1B, SLC2A6, EIF3A, IFNAR1, OSTM1, LAMB2, CHST3, TOX, ZNF600, CXCL8, NELL2, ACAA1, SC5D, GPR35, ZNF35, PLAC1, RPL23, CELSR1, INSIG2, ALDOC, LAMB1, MKNK2, CDH4, SYNGR1, ZNF804A, RPS6KA2, PDXK, WNT5A, BCAS4, KIAA0930, UCP2, CDH3, MX1, JAK3, OGG1, SRGN, FAM149B1, LTBP1, TTC38, MLLT11, MAPK8IP2, SBF1, SLC2A3, SYNGR3, GPR21, MCAM, CXADR, PTPRF, MITF, LGALS8, PMP22, RAB22A, CERK, PDE8A, ZAP70, PTPRE, ZDHHC3, AUP1, NUP50, PDCD4, NME1, GSTM3, PDGFRL, MBP, CCPG1, IL18, CLDN1, CTSZ, GLRX, ECHDC1, CHST15, CDH16, ATM, PAPSS2, EPAS1, TPCN1, SFN, NEO1, RETREG1, GOLGA2, FLT1, EIF2AK3, CPD, HMGCR, ATP13A2, CTNNB1, CSF2RA, DESI1, APOL3, ENG, UTP20, CEMIP2, PRMT6, CASP4, GTSE1, GGT1, ARNT2, BCAP29, RRP7A, MAFF, GRAMD2B, COL4A5, SFXN3, RANGAP1, CHRDL1, CITED2, GPNMB, NACC2, CAMSAP2, PDE4D, PLPP3, ARMC8, DCTN5, EPM2AIP1, ANTXR1, HYI, DENND1A, BCHE, CDH6, SLC1A1, NNMT, PLXNB2, WDR77, GABRA2, GNAI1, TMEM45B
Column: srep15184-s1.xls-uniqGenes_UP_DN_Targets-HAN_SATB1_TARGETS_DN
Caption: Supplementary dataset 1

Genes (84): IFIT3, CXCL1, LIF, LIPA, STC1, STXBP6, PPME1, PDE4B, SLCO1B3, PI3, BST2, TFF1, IFIT2, PRSS2, TNFSF15, CD24, TIGAR, SPAG4, IL32, PTK6, INHBE, FICD, LSS, TCF7L2, PIR, PGCKA1, INHBA, SULT1C2, CSTA, ADGRE1, CA12, NR2F1, BDNF, INSL4, OSMR, SQSTM1, ST3GAL6, L3MBTL1, PAEP, EFEMP1, QPCT, IL11, ADGRG6, PLAT, AK4, KLF7, SHANK2, PELI2, TCIM, DUSP1, SQLE, MATN2, PDE10A, CASP1, IGF2R, TGFB2, MPZL2, RARG, HTR2C, SEC14L2, LIMCH1, S100P, TMEM158, NEDD9, OAS1, IL7R, IL6, KRT81, IL1B, SLC33A1, TNS1, MMP10, CCL2, DNAJB4, TGFBI, COL6A2, TMEM132A, BHLHE40, MCMBP, NPC1, LZTFL1, SLC16A1, CCNG2, FHL1
Column: srep15184-s1.xls-commonGenes_UP_DN_Targets-Genes_up-regulated_in_MDA-MB-231_cells_breast_cancer_after_knockdown_of_SATB1_GeneID_6304_by_RNAi; srep15184-s1.xls-commonGenes_UP_DN_Targets-Genes_down-regulated_in_MDA-MB-231_cells_breast_cancer_after_knockdown_of_SATB1_GeneID_6304_by_RNAi
Caption: Supplementary dataset 1

Genes (95): IL7R, NRP1, AGR2, SYNJ2, TRPV2, TSPAN13, CSTA, RABEP1, EFEMP1, ADGRG1, LOX, KLF3, ZMYND12, AP1G1, GAA, CHST11, SENP6, LMCD1, OSMR, FAM20C, LARP4B, LGMN, LNX1, ID4, KHDRBS3, SHROOM2, FGF13, ADGRG6, PANK4, KLF7, RRAGD, TNC, AGPAT4, FHL1, ITM2A, ST3GAL6, LARP6, FUCA1, NPAS2, MECOM, LIMCH1, STXBP6, DST, IGF2R, NPC1, LZTFL1, RCAN2, ABL1, LRRC23, MYO6, MTUS1, DNAJC12, TOX2, PGCKA1, PELI2, ANKRD6, ERBB2, SMARCA1, MMP10, PTN, SLC16A5, EMP1, CILK1, CDC42EP3, MPP4, VWA8, G0S2, HHLA2, FN1, LDB2, SSBP2, FOXG1, ZCCHC8, VAMP4, HADH, TGFBI, C8orf33, PDE10A, MPZL2, TFPI2, OGFOD3, AMFR, SQSTM1, BCKDHB, ATMIN, ATP8A1, QSER1, RUNX2, MYO10, ECPAS, DNAJB4, GSAP, LIPA, CA12, TRERF1
Column: srep15184-s3.xls-Yes_infvsNon-PROBE; srep15184-s3.xls-commonSigGenes-infvsNon
Caption: Supplementary dataset 3

Genes (37): CILK1, RADX, EMP1, DNAJB4, PHIP, LIMCH1, ANKLE2, CA12, KHDRBS3, CCDC69, SLC67A1, FAM20C, FHL1, HTRA3, NRP1, C1QL1, LOX, EFEMP1, LDB2, RAD51C, QSER1, ZMYND12, THAP11, NOP16, ENPP1, CCN2, GSAP, TCIM, PTN, AGR2, SSBP2, DENND3, SLC33A1, SMARCA1, CDC42EP3, HMGA2, RCAN2
Column: srep15184-s3.xls-Yes_63vs72-PROBE; srep15184-s3.xls-commonSigGenes-63vs72
Caption: Supplementary dataset 3

Genes (92): TSR1, LZTFL1, XPO7, LAMC2, DST, VPS37B, TPK1, SENP6, CDC42EP3, TSC22D1, SSBP2, SELENOP, THAP11, LARP4B, ATMIN, CYFIP2, RADX, THSD4, CCDC25, LRRC47, IGFBP7, COQ9, MAST4, GCN1, SLC33A1, LDB2, FBXO2, NUDCD3, KHDRBS3, KLHL20, DNAJC12, ABL1, FICD, TGFBI, TIGAR, MFHAS1, ST3GAL6, KLF7, MYO18A, FUCA1, CAPN6, G0S2, PRUNE1, PDE4B, PSME3IP1, TOX2, LSS, LRRC23, DDX41, ZMYND12, FAM20C, METTL13, C1orf174, UIMC1, CCDC69, CALB2, ENPP1, RABEP1, SHANK2, KAT6A, FOXG1, CHML, FHOD1, WDHD1, LMCD1, PHIP, SQLE, BHLHE40, GSAP, ANKLE2, IL7R, CDC5L, NES, PAAF1, COIL, MYO10, NEDD9, ANKRD6, OGFOD3, QSER1, VAMP4, LRRC8B, AKAP1, ANAPC5, BCKDHB, PTK7, KPNB1, SMIM14, C8orf33, TNC, RABIF, AMFR
Column: srep15184-s3.xls-Yes_10dpi_vs_rest-PROBE; srep15184-s3.xls-commonSigGenes-10d_vs_rest
Caption: Supplementary dataset 3

Genes (106): SPTBN1, PDXK, ADSL, CLDN10, IFNAR1, ZDHHC3, ANKRD1, FNDC3B, TPCN2, IGF2R, OSMR, EFEMP1, GLRX, SQSTM1, PYROXD1, RETREG1, GNAI1, CEMIP2, HDAC4, EPB41L3, RC3H2, ARNT2, SHOC2, N4BP2L2, CA12, DNAJB4, MYO1D, SAMM50, MPZL2, PDE4D, SETX, NELL2, F3, PLPP3, PDE10A, ADM, SHTN1, CAMSAP2, RAB11FIP1, DENND4A, LIPA, MFN1, GRAP2, VPS13C, BCAP29, SRGN, LZTFL1, ASPH, GPNMB, RAB11FIP2, WASHC4, AHI1, FHL1, TSPO, CLDN1, CSTA, PDCD4, NCOA3, KLF7, ZAP70, TMEM45B, TOX, RIMS2, KLF5, ARFGAP3, TGFBI, CERK, CXADR, MCOLN3, LIMCH1, ST3GAL6, BNIP3, PTPRE, DNAJB12, TPCN1, ZCCHC24, MGST1, CTNNB1, CPD, PLOD2, NEDD4, ATRN, CEMIP, NPC1, TMEM45A, IL7R, FYN, TP53I3, NKTR, NDRG1, LRRC42, SLC7A11, ST13, SAMHD1, MMP10, PELI2, TAP1, ATG7, TOR1A, PGCKA1, BRD1, PUS7, SLC1A1, ATP11B, STXBP6, ANTXR1
Column: srep15184-s2.xls-Yes_InfvsNon-PROBE; srep15184-s2.xls-commonSigGenes-InfvsNon
Caption: Supplementary dataset 2

Genes (55): INSIG2, RAB11FIP2, ANOS1, DDAH1, AIFM2, KIAA0930, MAPK11, B3GALNT1, WASF3, CA12, REEP3, QKI, LIMCH1, SAP30L, LTBP1, PACSIN2, TCIM, TAF1B, PLPP3, SLC33A1, ASPH, DNAJB4, PMP22, N4BP2L2, BRD1, LRRC42, EFEMP1, ARNT2, SLC7A11, GRK5, ALG12, CXCL8, CEMIP2, COL4A5, PPP2R2D, FHL1, CERK, LGALS8, CHRDL1, RC3H2, CRELD2, RRP15, FNDC3B, UAP1L1, DNAJB9, CALD1, GRAMD2B, ANKRD1, CHST3, CD34, HOXB7, TCEA2, FSTL1, ATXN10, PDGFRL
Column: srep15184-s2.xls-Yes_63vs72-PROBE; srep15184-s2.xls-commonSigGenes-63vs72
Caption: Supplementary dataset 2

Genes (73): RBM19, HOXB7, ATXN10, BRD1, CERK, SBF1, WDR77, STXBP1, MFN1, ANOS1, FNDC3B, P4HA1, INSIG2, FSTL1, FYN, KLF7, SQLE, NAGA, SHANK2, SLC33A1, EIF3A, SHOC2, TCF20, LAMB1, TST, B3GALNT1, DENND4A, GLRX, UTP20, FICD, STX3, PDE4B, LSS, TPCN2, PTPRE, SPTBN1, TSC1, ATRN, NCAPH2, TPCN1, ZNF804A, EPB41L3, ASPH, CLDN10, NEDD4, NKTR, CD40, RC3H2, KIAA0930, REEP3, ARNT2, TRMT61A, PACSIN2, PYROXD1, TGFBI, ATP11B, RAB11FIP2, NEO1, LRRC42, UAP1L1, PDXK, MEGF9, PIK3CD, WASHC4, EDRF1, CHST15, WASF3, MCAM, RASGRF1, RNF41, DNAJB9, RRP7A, SAP30L
Column: srep15184-s2.xls-Yes_10dpi_vs_rest-PROBE; srep15184-s2.xls-commonSigGenes-10dpi_vs_rest
Caption: Supplementary dataset 2

Paper: PMC4608010
